Paper: PMC9360785
Gene lists read by software from the paper's tables and supplementary files (Rummagene). Names were converted to human gene symbols, whatever the organism studied; row order is not kept.

Column: fnint-16-936955.nxml--Protein_gene
Caption: controls (Figure 5). Importantly, through PRM analysis for 106 DEPs, we quantified 34 DEPs (**Table 4**)  The results of PRMACTG1AHSGAPPAPOMC4BPAC4BPBCD109C4ACFHR2CFHR4CRPSOD3FGAFGBFGGFN1FBLN1FLNAALDOBHPMST1HRGIGHG4IGF1CTSAMBL2MMP9SERPINF1PPBPPF4PZPSRGNTFPROZ
Genes (26): ACTG1, AHSG, ALDOB, APOM, C4A, C4BPA, C4BPB, CD109, CFHR2, CFHR4, CRP, CTSA, FBLN1, FLNA, FN1, HRG, MBL2, MST1, PF4, PPBP, PROZ, PZP, SERPINF1, SOD3, SRGN, TF

Column: Table_1.XLSX-Sheet1-Gene_name
Caption: were screened out of quantifiable proteins by the criteria described above (Figure 2A and **Supplementary Table 1**)  The differentially expressed proteins between patients with insomnia and controls  Click here for additional data file
Genes (99): ACTG1, ACTN1, ADH1B, AHSG, ALDOB, APOM, APP, ARPC2, ART3, AZU1, BPTF, C4A, C4BPA, C4BPB, CA2, CA3, CAMP, CAPZA1, CBLN4, CCDC87, CCL5, CD109, CFHR2, CFHR4, CILP2, CKM, CORO1A, CORO1C, CRP, CST6, CTSA, CTSS, ECM1, EGF, EPHA4, ERAP2, FABP1, FAP, FBLN1, FGA, FGB, FGG, FHL1, FLNA, FN1, GLUD2, GPT, HEG1, HLA-A, HP, HPSE, HRG, ICOSLG, IGF1, JAG1, KDM5B, KIT, LBP, LILRA3, LRRC63, LTF, MBL2, MMP9, MPO, MST1, MYO5B, NID1, NUCB1, PDGFA, PF4, PLXNB2, PPBP, PROZ, PRSS1, PRSS2, PTPRM, PZP, RAN, RNASET2, RSU1, SAA1, SERPINF1, SFTPB, SIGLEC14, SOD3, SPINK5, SRGN, TF, TFRC, TKT, TMSB4X, TUBB, UGP2, VCL, VPS13A, XPNPEP2, YWHAZ, ZBTB18, ZNF318
